Paper: PMC3072366
Gene lists read by software from the paper's tables and supplementary files (Rummagene). Names were converted to human gene symbols, whatever the organism studied; row order is not kept.

Column: pgen.1001363.s008.doc-0-Nearest_gene
Caption: with T2D at P-value<10−5 after meta-analysis of the three ethnic groups (Table 2 and **Table S2**)  Statistical evidence of the top regions (defined as P-value<10−5) that emerged from the fixed-effects meta-analysis of the GWAS results across Chinese, Malays and Asian Indians presented for each ethnic group.(0.05 MB DOC)  Click here for additional data file
Genes (5): HMG20A HUNK KIF11 SDHAF4 ZPLD1

Column: pgen.1001363.s010.doc-0-Loci
Caption: between the Indians and CEU (varLD monte carlo P = 1.16×10−2) (Figure 2F and **Table S4**)  Monte-Carlo P-values from varLD algorithm for the 36 established T2D susceptibility loci, comparing the European panel of Hapmap II (CEU) with Chinese (CHS), Malays (MAS) and Asian Indians (MAS) in Singapore and within the three ethnic groups.(0.11 MB DOC)  Click here for additional data file
Genes (28): ADAMTS9 ARAP1 BCL11A CDKAL1 FTO HMGA2 HNF1A IGF2BP2 IRS1 JAZF1 KCNJ11 KCNQ1 KLF14 MTNR1B NOTCH2 PEPD PPARG PRC1 PTPRD SLC30A8 SRR TCF7L2 THADA TP53INP1 UBE2E2 WFS1 ZBED3 ZFAND6
